Paper: PMC3649990
Gene lists read by software from the paper's tables and supplementary files (Rummagene). Names were converted to human gene symbols, whatever the organism studied; row order is not kept.

Column: pcbi.1003047.s003.docx-0-a
Caption: Association of gene expression and CNA with survival and p-values of the association between gene expression and survival and between CNA and survival for the 10 probes with lowest P-value. (a) Top ten gene expression probes associated with survival marginally. (b) Top ten copy number probes associated with survival marginally. (c) Top ten gene expression probes associated with survival conditioning on clinical variables. (d) Top ten copy number alteration probes associated with survival conditioning on clinical variables.(DOCX)  Click here for additional data file
Genes (9): CBX2, DNMT3B, G6PD, GABRE, GPI, MRPS5, PAK4, SPC24, ZIC2

Column: pcbi.1003047.s003.docx-0-b
Genes (7): BPIFB6, IFI44, IFI44L, METAP1, PLXDC1, SEC24D, SUN5

Column: pcbi.1003047.s004.xlsx-Sheet1-Supplementary_Table_3_Top_50_oncogenes_and_transcription_factors
Caption: Top 50 oncogenes and transcription factors inferred by the MASP feature selection algorithm.(XLSX)  Click here for additional data file
Genes (46): ACTB, AKR1B10, ARHGEF5, BCL2, CELF3, CNTRL, CST6, CTDSPL, DNMT3B, ELF3, ERBB2, FOXA3, GSK3B, HMGA2, HMGN2, ITGB1, KMT2C, LCN2, NOTCH3, NPAS1, NPRL2, NR2C2, NUP98, PBX1, PHF12, PHF20, POLR3A, PPARD, PTPRG, RAB28, RASL10B, RAX2, RBBP8, RBM15, RBM15B, RBM39, RINT1, ST7, SUPT6H, TBX1, TCL1B, TEAD3, TOM1L2, ZNF41, ZNF589, ZSCAN21
